Paper: PMC4895286
Source: Rummagene, which extracts columns of genes from supplementary tables. Genes are given as human symbols even where the study used another organism, and not in the table's order.

Column: 12863_2015_Article_309.nxml--Gene_name
Caption: this study, we only focused on the 50 most significant SNPs listed in Table **2**  The expression of five candidate genes in porcine placenta and endometrium analyzed by using public microarray and RNA-seq dataAACSRNA-seq, RPKM = 11.78, Duroc and wild boar [61]OSBPL10RNA-seq, RPKM = 9.42, Duroc and wild boar [61]APOBRNA-seq, RPKM = 2.04 [62]LRP1BGLP1R
Genes (5): AACS APOB GLP1R LRP1B OSBPL10
